Paper: PMC12401599
Source: Rummagene, which extracts columns of genes from supplementary tables. Genes are given as human symbols even where the study used another organism, and not in the table's order.

Column: 5532643.f2.xlsx-ECM_related_genes-gene_symbol; 5532643.f2.xlsx-ECM_related_genes-ensembl_gene; 5532643.f2.xlsx-ECM_related_genes-human_gene_symbol; 5532643.f2.xlsx-ECM_related_genes-human_ensembl_gene
Genes (720): A2M, A2ML1, ABI3BP, ACAN, ACTN1, ADAM10, ADAM11, ADAM12, ADAM15, ADAM17, ADAM18, ADAM19, ADAM2, ADAM20, ADAM21, ADAM22, ADAM23, ADAM28, ADAM29, ADAM30, ADAM32, ADAM33, ADAM7, ADAM8, ADAM9, ADAMDEC1, ADAMTS1, ADAMTS10, ADAMTS12, ADAMTS13, ADAMTS14, ADAMTS15, ADAMTS16, ADAMTS17, ADAMTS18, ADAMTS19, ADAMTS2, ADAMTS20, ADAMTS3, ADAMTS4, ADAMTS5, ADAMTS6, ADAMTS7, ADAMTS8, ADAMTS9, ADAMTSL1, ADAMTSL2, ADAMTSL3, ADAMTSL4, ADAMTSL5, ADIPOQ, AEBP1, AGRN, AGT, AMBN, AMBP, AMELX, AMELY, ANOS1, ANXA1, ANXA10, ANXA11, ANXA13, ANXA2, ANXA3, ANXA4, ANXA5, ANXA6, ANXA7, ANXA8, ANXA8L1, ANXA9, APP, ARHGAP5, ASPN, ASTL, BCAN, BCAR1, BGLAP, BGN, BMP1, BMPER, BSPH1, C17orf58, C1QA, C1QB, C1QC, C1QL1, C1QL2, C1QL3, C1QL4, C1QTNF1, C1QTNF2, C1QTNF3, C1QTNF4, C1QTNF5, C1QTNF6, C1QTNF7, C1QTNF8, C1QTNF9, CASK, CCN1, CCN2, CCN3, CCN4, CCN5, CCN6, CD109, CD209, CD36, CD44, CD47, CDCP2, CELA1, CELA2A, CELA2B, CELA3A, CELA3B, CHAD, CILP, CILP2, CLC, CLEC10A, CLEC11A, CLEC12A, CLEC12B, CLEC14A, CLEC17A, CLEC18A, CLEC18B, CLEC18C, CLEC19A, CLEC1A, CLEC1B, CLEC2A, CLEC2B, CLEC2D, CLEC2L, CLEC3A, CLEC3B, CLEC4A, CLEC4C, CLEC4D, CLEC4E, CLEC4F, CLEC4G, CLEC4M, CLEC5A, CLEC6A, CLEC7A, CLEC9A, COCH, COL10A1, COL11A1, COL11A2, COL1A1, COL1A2, COL2A1, COL3A1, COL4A1, COL4A2, COL4A3, COL4A4, COL4A5, COL4A6, COL5A1, COL5A2, COL5A3, COL6A1, COL6A2, COL6A3, COL6A5, COL6A6, COL9A1, COL9A2, COL9A3, COLEC10, COLEC11, COLEC12, COLQ, COMP, CPAMD8, CPN2, CRELD1, CRELD2, CRIM1, CRISPLD1, CRISPLD2, CSPG4, CSPG5, CST1, CST11, CST2, CST3, CST4, CST5, CST6, CST7, CST8, CST9, CST9L, CSTA, CSTB, CSTL1, CTHRC1, CTSA, CTSB, CTSC, CTSD, CTSE, CTSF, CTSG, CTSH, CTSK, CTSL, CTSO, CTSS, CTSV, CTSW, CTSZ, DAG1, DCN, DDR1, DDR2, DIAPH1, DMBT1, DMD, DMP1, DPT, DSPP, ECM1, ECM2, EDIL3, EDNRA, EFEMP1, EFEMP2, EGFLAM, EGLN1, EGLN2, EGLN3, ELANE, ELFN1, ELFN2, ELN, ELSPBP1, EMCN, EMID1, EMILIN1, EMILIN2, EMILIN3, EYS, F10, F12, F13A1, F13B, F2, F7, F9, FAM20A, FAM20B, FAM20C, FBLN1, FBLN2, FBLN5, FBLN7, FBN1, FBN2, FBN3, FCN1, FCN2, FCN3, FGA, FGB, FGF2, FGG, FGL1, FGL2, FMOD, FN1, FNDC1, FNDC7, FNDC8, FRAS1, FREM1, FREM2, FREM3, FYN, GAS6, GLDN, GP1BA, GP1BB, GP5, GP6, GP9, GPC1, GPC2, GPC3, GPC4, GPC5, GPC6, GREM1, GRIFIN, GSN, HABP2, HAPLN1, HMCN1, HMCN2, HMMR, HMSD, HPSE, HPSE2, HPX, HRAS, HRG, HSPG2, HTRA1, HTRA3, HTRA4, HYAL1, HYAL2, HYAL3, HYAL4, IBSP, IGFALS, IGFBP1, IGFBP2, IGFBP3, IGFBP4, IGFBP5, IGFBP6, IGFBP7, IGFBPL1, IGSF10, INTS14, INTS6L, ITGA1, ITGA10, ITGA11, ITGA2, ITGA2B, ITGA3, ITGA4, ITGA5, ITGA6, ITGA7, ITGA8, ITGA9, ITGAV, ITGAX, ITGB1, ITGB3, ITGB4, ITGB5, ITGB6, ITGB7, ITGB8, ITIH1, ITIH2, ITIH3, ITIH4, ITIH5, ITIH6, ITLN1, ITLN2, KAZALD1, KCP, KNG1, KY, LAMA1, LAMA2, LAMA3, LAMA4, LAMA5, LAMB1, LAMB2, LAMB3, LAMB4, LAMC1, LAMC2, LAMC3, LGALS1, LGALS12, LGALS13, LGALS14, LGALS16, LGALS2, LGALS3, LGALS4, LGALS7, LGALS8, LGALS9, LGALS9B, LGALS9C, LGALSL, LGI1, LGI2, LGI3, LGI4, LMAN1, LMAN1L, LOX, LOXL1, LOXL2, LOXL3, LOXL4, LPA, LRG1, LRP4, LTBP1, LTBP2, LTBP3, LTBP4, LUM, MAP2K1, MAPK1, MAPK3, MASP1, MASP2, MATN1, MATN2, MATN3, MATN4, MBL2, MEP1A, MEP1B, MEPE, MFAP1, MFAP2, MFAP3, MFAP4, MFAP5, MFGE8, MGP, MMP1, MMP10, MMP11, MMP12, MMP13, MMP14, MMP15, MMP16, MMP17, MMP19, MMP2, MMP20, MMP21, MMP23B, MMP24, MMP25, MMP26, MMP27, MMP28, MMP3, MMP7, MMP8, MMP9, MMRN1, MMRN2, MUC1, MUC12, MUC13, MUC15, MUC16, MUC17, MUC19, MUC2, MUC20, MUC21, MUC22, MUC3A, MUC4, MUC5AC, MUC5B, MUC6, MUC7, MUCL1, MUSK, MXRA5, MYL2, NCAM1, NCAN, NDNF, NELL1, NELL2, NGLY1, NID1, NID2, NPNT, NRXN1, NTN1, NTN3, NTN4, NTN5, NTNG1, NTNG2, OGFOD1, OGFOD2, OIT3, OPRPN, OTOG, OTOL1, OVGP1, P3H1, P3H2, P3H3, P4HA1, P4HA2, P4HA3, P4HTM, PAMR1, PAPLN, PAPPA, PAPPA2, PARM1, PBX3, PCOLCE, PCOLCE2, PCSK5, PCSK6, PDGFA, PDGFB, PFN1, PI3, PIK3CA, PIK3CG, PIK3R1, PLAT, PLAU, PLG, PLOD1, PLOD2, PLOD3, PLXDC1, PLXDC2, PLXNA1, PLXNA2, PLXNA3, PLXNA4, PLXNB1, PLXNB2, PLXNB3, PLXNC1, PLXND1, POMZP3, POSTN, PRKCA, PRSS1, PRSS12, PRSS2, PRSS3, PTPRS, PXDN, PXDNL, PZP, RAF1, REG1A, REG1B, REG3A, REG3G, REG4, RELN, RHOA, ROCK1, RSPO1, RSPO2, RSPO3, RSPO4, SBSPON, SDC1, SDC2, SDC3, SDC4, SEMA3A, SEMA3B, SEMA3C, SEMA3D, SEMA3E, SEMA3F, SEMA3G, SEMA4A, SEMA4B, SEMA4C, SEMA4D, SEMA4F, SEMA4G, SEMA5A, SEMA5B, SEMA6A, SEMA6B, SEMA6C, SEMA6D, SEMA7A, SERPINA1, SERPINA10, SERPINA11, SERPINA12, SERPINA2, SERPINA3, SERPINA4, SERPINA5, SERPINA6, SERPINA7, SERPINA9, SERPINB1, SERPINB10, SERPINB11, SERPINB12, SERPINB13, SERPINB2, SERPINB3, SERPINB4, SERPINB5, SERPINB6, SERPINB7, SERPINB8, SERPINB9, SERPINC1, SERPIND1, SERPINE1, SERPINE2, SERPINE3, SERPINF1, SERPINF2, SERPING1, SERPINH1, SERPINI1, SERPINI2, SFTA2, SFTPA1, SFTPA2, SFTPB, SFTPC, SFTPD, SHC1, SLIT1, SLIT2, SLIT3, SLPI, SMOC1, SMOC2, SNAI2, SNED1, SPAM1, SPARC, SPARCL1, SPON1, SPON2, SPP1, SRPX, SRPX2, ST14, SULF1, SULF2, SV2A, SV2B, SV2C, SVEP1, TEAD1, TEAD2, TEAD3, TEAD4, TECTA, TECTB, TGFB1, TGFB2, TGFB3, TGFBI, TGM1, TGM2, TGM3, TGM4, TGM5, TGM6, TGM7, THBS1, THBS2, THBS3, THBS4, THSD4, TIMP1, TIMP2, TIMP3, TIMP4, TINAG, TINAGL1, TLL1, TLL2, TLN1, TMPRSS15, TNC, TNFAIP6, TNN, TNR, TNXB, TRAPPC4, TSKU, TSPEAR, TTR, TWIST1, USH2A, VCAN, VIT, VTN, VWA1, VWA2, VWA3A, VWA3B, VWA5A, VWA5B1, VWA5B2, VWA7, VWCE, VWDE, VWF, YAP1, ZP1, ZP2, ZP3, ZP4, ZPLD1
